Gene lists read by software from the paper's tables and supplementary files (Rummagene). Names were converted to human gene symbols, whatever the organism studied; row order is not kept.

Genes (31): AIFM1 AKT1 BAG2 BAX BCAP31 BNIP1 CD24 CDK11A DUSP6 FAS FLI1 HRK HTATIP2 IKBKG IRAK1 MAPK14 MCL1 MRPS30 MYB MYC NAMPT PHLDA2 PLAGL1 PRKCZ PROK2 PSEN1 PTPN6 RUNX3 SFRP1 SNCA TIA1
Column: jcb1720395.nxml--Gene
Caption: experimentation based on equivalent expression of SP-C mRNA, which was initially assessed by RT-PCR (**Table I**)  Transcriptional profiling reveals differential expression of genes associated with apoptosis in SP-CΔexon4 cellsMYCSNCAPROK2IKBKGPBEFBNIP1MAPK14MYBPDCD8HRKHTATIP2BCAP31PLAGL1BAXP8BAG2MRPS30TNFRSF6SFRP1CD24FLI1RUNX3PSEN1CDC2L2DUSP6TGF-β1Bcl2PHLDA2AKT1TIA1PTPN6PRKCZMCL1IRAK1

Paper: PMC2063649
